Paper: PMC12260425
Source: Rummagene, which extracts columns of genes from supplementary tables. Genes are given as human symbols even where the study used another organism, and not in the table's order.

Column: pnas.2419889122.sapp.pdf-2-GCG; pnas.2419889122.sapp.pdf-8-GCG
Genes (5): GAA GLS GLYAT QPCT TGM2
